Paper: PMC9341487
Source: Rummagene, which extracts columns of genes from supplementary tables. Genes are given as human symbols even where the study used another organism, and not in the table's order.

Column: Table2.XLSX-Sheet1-gene_name
Caption: Click here for additional data file
Genes (271): AAK1, AASDHPPT, ABHD14B, ABTB3, ALKBH5, AMFR, AMIGO3, AMT, ANKRD12, ANKRD49, ANTXR1, ANXA4, APEH, ARIH2, ARL6IP6, ASCL4, ASPRV1, ATP1A2, ATP1A4, ATPAF2, ATRIP, BBS2, BPIFC, BSN, C1QTNF6, CACNA2D2, CACNG2, CAMKV, CAMP, CAPN13, CAPN14, CARD10, CASQ1, CCDC12, CCDC51, CCDC71, CD244, CD48, CD84, CDC25A, CDHR4, CELSR3, CES1, CFAP45, CIAO2A, CIMIP4, CISH, COL7A1, COPA, COPS3, CSF2RB, CSMD3, CSNK1G1, CSPG5, CYB561D2, CYP7A1, CYTH4, DAG1, DALRD3, DAPK2, DCAF1, DCAF8, DHRS7B, DHX30, DOCK3, DRC3, DRG2, EHD3, ELFN2, ELP6, F11R, FAM110B, FBXO7, FLCN, FLII, FMNL2, GALNT14, GBE1, GFPT1, GID4, GKN1, GKN2, GMCL1, GMPPB, GNAI2, GNAO1, GNAT1, GPR62, GPR83, GPX1, GRM2, HEMK1, HYAL1, HYAL2, HYAL3, IFRD2, IFT27, IGSF8, IGSF9, IHO1, IL2RB, IMPDH2, INKA1, IP6K1, IP6K2, IQCF1, IQCF2, IQCF5, IQCF6, IRX6, ITLN2, IZUMO1R, KBTBD3, KCNJ10, KCNJ9, KCTD17, KHDRBS2, KIF9, KLHDC8B, KLHL18, LAMB2, LARGE1, LLGL1, LPCAT2, LSMEM2, LY9, MANF, MAP2K3, MAP4, MAPKAPK3, MED9, MFNG, MIEF2, MMP2, MON1A, MPRIP, MPST, MRE11, MSANTD4, MST1, MST1R, MT1A, MT1E, MT2A, MT3, MT4, MTCL1, MXD1, MYL3, NAA80, NCF4, NCKIPSD, NCSTN, NDUFAF3, NDUFV2, NFU1, NICN1, NID2, NME6, NPRL2, NSMAF, NT5M, NUDT21, OAZ2, OGFOD1, P4HTM, PARP3, PCBP1, PCBP4, PCDH9, PCLAF, PCYOX1, PEA15, PEMT, PEX19, PFKFB4, PIF1, PIGM, PLD6, PLEKHO2, PLXNB1, PPIB, PPP4R1, PRDM4, PRKAR2A, PRPF40A, PRPSAP2, PTGDR, PTH1R, PTPN23, PTPRM, PVALB, PWP1, QARS1, QRICH1, RAB12, RAB31, RAC2, RAD54L2, RAI1, RALBP1, RASD1, RASSF1, RBM15B, RBM5, RBM6, RBPMS2, RHOA, RNF123, RPRM, RRP9, RTCB, RTRAF, SACK1G, SCAP, SDCBP, SEMA3B, SEMA3F, SETD2, SHISA5, SHMT1, SLAMF1, SLAMF6, SLAMF7, SLAMF9, SLC25A20, SLC26A6, SLC38A3, SLC5A10, SLC6A2, SMARCC1, SMCR8, SNRNP27, SNRPG, SNX1, SNX22, SREBF1, SSTR3, SYN3, TAGLN2, TCTA, TEX264, TIA1, TIMP3, TMA7, TMEM11, TMEM89, TMPRSS6, TNFRSF13B, TOM1L2, TOP3A, TOX, TRAIP, TREX1, TRIP4, TST, TSTD1, TWSG1, UBA7, UBXN2B, UCN2, UQCRC1, USF1, USP19, USP22, USP4, VANGL2, VSIG8, WDR6, ZMYND10, ZNF609

Column: Table1.XLSX-Sheet1-gene_name
Caption: Click here for additional data file
Genes (105): ACKR5, AGAP2, AMDHD1, ANKRD52, APOF, ARHGAP9, ARHGEF25, ATP23, ATP5F1B, AVIL, B4GALNT1, BAZ2A, BLOC1S1, CCDC38, CD63, CDK17, CDK2, CDK4, CFAP54, CNPY2, COQ10A, COXFA4L2, CS, CTDSP2, CYP27B1, DCTN2, DDIT3, DGKA, DNAJC14, DTX3, EEF1AKMT3, ELK3, ERBB3, ESYT1, GDF11, GLI1, GLS2, HAL, HSD17B6, IKZF4, IL23A, INHBC, INHBE, ITGA7, KIF5A, LRIG3, LRP1, LTA4H, MARCHF9, MARS1, MBD6, METTL1, MIP, MMP19, MYL6, MYL6B, MYO1A, NAB2, NABP2, NACA, NEDD1, NEMP1, NEUROD4, NTN4, NXPH4, OR10A7, OR10P1, OR2AP1, OR6C75, OR6C76, ORMDL2, OS9, PA2G4, PAN2, PIP4K2C, PMEL, PRIM1, PTGES3, PYM1, R3HDM2, RAB5B, RBMS2, RDH16, RDH5, RNF41, RPS26, SARNP, SDR9C7, SHMT2, SLC39A5, SMARCC2, SNRPF, SPRYD4, STAC3, STAT2, STAT6, SUOX, TAC3, TESPA1, TIMELESS, TMT1B, TSFM, TSPAN31, ZBTB39, ZC3H10
